Source: Rummagene, which extracts columns of genes from supplementary tables. Genes are given as human symbols even where the study used another organism, and not in the table's order.

Genes (66): SLC6A4, HTR1E, CHRM1, HTR1A, OPRK1, HTR6, SGK1, JUNB, CHRM4, ADRB2, GRIN1, CNR1, IKBKB, NR4A1, ADRA2B, CACNA1C, CCNL2, TMEM97, FOS, SLC6A2, S100A10, MAOA, HRH2, OPRD1, DRD3, HTR2A, ADRA2A, EGR1, GRIA2, HTR1D, HTR2C, ADRA2C, HTR7, HTR2B, DRD4, HTR5A, ARC, GRIA4, BDNF, HRH1, CHRM2, ADRB1, CCNL1, SLC6A3, SIGMAR1, DLG4, CLK1, ELP1, DUSP1, DRD5, NPY, ADRA1A, GRIA1, DRD2, TAAR1, GRIA3, OPRM1, HTR1B, ADRA1B, NISCH, CNR2, CHRM5, DRD1, MAOB, EGR2, CHRM3
Column: Table_1.XLSX-Table_S2-Matched_AHBA_homolog
Caption: differences between groups, we referred them to two prior classifications of cortical areas (see **Supplementary material**)  Click here for additional data file

Paper: PMC10585114
